Source: Rummagene, which extracts columns of genes from supplementary tables. Genes are given as human symbols even where the study used another organism, and not in the table's order.

Genes (9): C6, TWF1, C9, C7, C5, C3, C12orf57, C2, C4A
Column: BMRI2014-583507.nxml--Patient
Caption: goal reflecting an individually important activity of daily life (e.g., see Tables 2 and **3**)  Personally selected goals of the goal attainment scale and the scores obtained after the intervention periodC1C2C3C4C5C6C7C8C9C10A1A2A3A4A5A6

Paper: PMC4022207
